Gene lists read by software from the paper's tables and supplementary files (Rummagene). Names were converted to human gene symbols, whatever the organism studied; row order is not kept.

Genes (447): DGAT2, RNF182, PALD1, AXIN2, SFRP4, TACSTD2, S100A3, CXCL10, VSNL1, MET, DKK2, GLYATL1, ZNF107, CIMIP2C, BLACAT1, FABP6, HOXA11, IRX5, TRIB3, TNFRSF9, NOX4, EGFL6, GPSM2, GRHL3, SH3TC2, NFE2L3, CARD14, GUCA1B, CBX8, EXO1, TICRR, CKAP2, TNFRSF12A, KLF7, ONECUT2, FJX1, CST1, ASB9, GTF2I, NKD1, FUT1, COL10A1, SNTB1, PAH, NKD2, FOXQ1, FAP, COL4A1, PITX2, NUDCD1, EDNRA, E2F1, TDO2, DIAPH3, SMKR1, SGO1, JADE3, PSPH, SLC7A11, H3C14, CSF3, MMP10, DSCC1, C5orf34, P4HA3, AQP9, GJC3, FAM3B, PHLDA1, TFDP3, PRSS36, CFAP251, XRCC2, RFC3, EIF5A2, TREM1, ATP11A, CCL20, CKAP2L, ITGBL1, SLC4A11, STRA6, TNFRSF6B, COL8A1, TEAD4, CA9, SLC2A3, PDPN, LRP8, GPT2, PLA1A, ERICH2, CDCA7, RHPN1, GRP, HS6ST2, NUFIP1, KRT14, MSX2, TFDP1, DHRS2, MGAT5, MACC1, CLDN14, TPX2, CHI3L1, CCNO, POLB, SELE, CPNE7, LCN2, CBY2, MLXIPL, CAMTA1, PTPN14, RNF43, CRIPTO3, CDC25B, TBC1D24, CIP2A, OSM, POLR1G, NEIL3, BMP7, PRSS22, INHBA, STX1A, KLHL35, SULT2B1, RPGRIP1L, ADAMTS9, HCAR3, NOTUM, SLC39A10, KRT80, TTK, TNS4, CYP2W1, WNT3, CENPN, SLCO4A1, CYP4X1, CENPA, APOC2, MTBP, SERPINE1, RRM2, CLDN1, CFAP263, TMPRSS13, CIBAR1, OSBPL3, CD46, PSMC3IP, SEC14L2, ADAMTS4, SNAI1, TUBB3, CXCL8, CDH24, ATAD2, SOD2, ANGPT2, SFTA2, KIF26B, FNDC1, HSD17B12, BCAS4, INTS13, WDR72, PHKA1, ZNF623, EPHX4, BEAN1, KLK10, CTHRC1, EREG, OLFML2B, ERBB3, HOXB8, ACSL6, ANLN, CDCA4, KIF14, S100A2, TRIM29, LMTK3, SCLY, CEP41, RNF183, PGC, RBL1, COL11A1, TSPAN9, NUF2, DYRK3, ALKAL1, TXLNG, MYBL2, UTP25, HOMER1, PABPC3, CCDC78, CDCA5, LRRC10B, GPCPD1, PCSK9, ARG2, NEBL, YAP1, OTX1, AQP5, KRT6A, MARS2, AUNIP, ZNF443, MDFI, KIAA1549L, TG, MAP3K20, KLK8, DDIAS, TGIF2, SLC7A5, OTUB2, CENPF, SLC13A3, NOLC1, MMP3, CEP72, MAT1A, CHSY3, MFAP2, PSAT1, THBS2, NOD2, S100A11, ZDHHC9, PPM1H, SINHCAF, RIPPLY3, PRIM2, MCEMP1, TOP2A, CXCL3, HELLS, NFS1, BICD1, INTS2, MMP7, ADAM12, GLS2, DPEP1, IL13RA2, LOXL2, NANOS3, KIF18A, SLC6A20, RUVBL1, PRKDC, BTBD16, IL1RAP, SKA3, PRDM13, TGFBI, SMOX, CXCL2, PLEKHS1, PLPP4, CENPI, ANKRD13B, FIGNL1, ATG9B, GINS1, SOX11, SPP1, ULBP2, KIF20B, SAA2, SULF1, UNC93A, TMEM158, CCDC170, WNT2, SLC6A6, SIM2, GSC, COXFA4L2, MMP11, SOX14, TCN1, SLC2A12, KLK6, NFYB, FGF18, ECT2, SALL4, ZBED2, SEC14L4, SCD, ASPHD1, UBD, SP5, ANXA9, IL6, IFT56, CYP39A1, PARP4, KRT6B, LEMD1, C15orf62, CKS2, CXCL5, SERPINB5, BMAL2, OXTR, MMP1, PLEKHN1, ASCL2, GPR19, AJUBA, MSLN, FGFRL1, CEMIP, MMS22L, TMPRSS3, STC2, TMEM132A, KIAA1549, EIF2S2, DNAAF4, KBTBD6, COL1A1, RASL10B, NEK2, PRR7, SRPX2, CXCL6, STX16, REG1A, ERCC6L, CELSR3, ABCC2, PTP4A3, SULT1C2, RCN1, CCN4, REG1B, DBNDD1, KIF18B, CXCL11, SMCO2, GDPD5, ZNG1F, PLXNA1, MYC, KRT17, BGN, LGR5, MMP12, MTHFD1L, TGM2, FBXO41, MYOM3, ESM1, ETV4, BRCA2, COMP, CGREF1, ISM1, CXCL1, CPZ, ARVCF, WDR35, ITGA2, STRIP2, GFAP, ORC6, ANOS1, REG3A, ZNF239, KIF20A, MSX1, ZNF813, AGT, CRABP2, APLN, H3C15, NOM1, TNNI3, IL11, RAD54B, RUNX1, TOMM34, FTCDNL1, CLDN2, GINS3, EVA1A, C2, LRRC8E, MME, STIL, AZGP1, CDH6, GZMB, PTGS2, IGF2BP1, SIX1, PARPBP, ZNF695, MCM10, XKRX, SAA1, RSL1D1, BACE2, PMAIP1, DNA2, GAD1, RAB36, ORM2, GAS2, CFI, SLC22A3, SLCO1B3, PPBP, HILPDA, GTF2IRD1, ACAN, ODAM, CELSR1, EFNA3, CCNF, TRIP13, VEGFA, CRIPTO, MEX3A, GAL, CDH3, TBX15, KRT23, SACK1D, TTI1, NECTIN4, TESC, RGS16, COL12A1, TP53RK
Column: pone.0265527.s003.xlsx-OverExpressed-Supplementary_Table_3_Over-expressed_differentially_expressed_genes_obtained_from_the_validation_dataset_GSE31905
Caption: dataset, 1454 DEGs, out of which 980 down-regulated and 474 up-regulated genes were found (**S3 Table**)  Over-expressed and under-expressed Differentially Expressed Genes obtained from the validation dataset (GSE31905).(XLSX)  Click here for additional data file

Genes (900): OSBPL6, SLC5A11, HK2, TSPAN1, THRB, CLC, KCNE2, FLT3, KIF19, ANKRD40CL, GUCA2A, JCHAIN, ECHDC3, ALDH1L1, LGSN, WNT6, ZFPM1, TCEA3, CHGB, MEGF11, SLC18A1, MYO1D, INSL5, BMP6, ADAMTSL3, RHEX, PRDM16, ATP10B, AGR3, SLC30A10, BBC3, POU3F3, FOXQ1, COL4A6, INSM1, GRIN2A, FCER1A, MAPK10, OTUD7A, SSU72, TSC22D3, SELENOP, VSTM2A, SP5, CCNA1, EYA2, PLAC8, KIRREL3, ADH1A, TSPAN7, HPGD, DNAI4, HTR4, ANPEP, KRTAP13-1, PLCL2, TMED6, SCNN1G, AMN, TTLL3, CAMKK2, MPEG1, GP2, EPOP, KCNB1, SHISA7, GSTA5, RAVER1, PER1, NKX2-3, TNXB, PTPRH, KLF17, CCL19, CNTN3, FGF9, HSD17B2, FGL2, MYOC, ADH1B, HSPB3, MIDN, MAOA, SLC47A1, LYNX1, PLA2G10, PRKCB, CTNND2, DCLK1, SDCBP2, TMEM191B, SULT1A1, HEPACAM2, CHGA, FXYD1, CYP2C18, NKX1-2, NHERF4, LILRB5, GRIA3, MMP17, CES2, NXPE1, RCOR2, NKD2, ACBD4, MS4A6A, TRIM35, PTGDR, MOGAT2, PLAAT2, KCTD4, PRR36, ASPA, MFSD6L, SLC17A8, PTMA, AKR1B10, KCNC1, GPT, STYK1, PKIB, CDH22, SVOP, FOLR2, UTS2R, CNTN2, CLCA4, ITGA8, KRTAP13-2, SRPX, KLF9, BMP3, FAM151A, COL17A1, SLC9A9, SIAE, SIGLEC1, LRRN3, NEXMIF, CA7, TSPAN10, CEBPA, SIK1, UGT1A8, MT1E, P2RY13, POU2AF1, IQGAP2, RGS9, EPB41L3, HCN2, ANGPTL7, SOX3, FBRSL1, BHLHE23, B3GNT6, MIA2, PROM2, ENTREP1, KRT20, DMRTA1, KLK3, UGT2B10, CLEC4G, SLC51B, EN2, AGAP3, SLC26A2, ZNF440, SLC4A4, NEUROG3, LCE1C, SULT1A2, LTK, CHRNA3, CBFA2T3, TNFRSF17, ZG16, PHOX2A, SCEL, CACNA1E, NRG1, PBLD, PANX2, F13A1, PCSK2, SLC16A9, MAFA, KRT12, ABCA8, FGFBP2, ANKRD33B, PHLPP2, ANO5, DHRS11, UHRF1, KRT222, NYX, ITGB7, CDC42EP5, LAMA1, CLTC, CCR10, EDN3, SIGLEC11, FOXP2, RILP, DISP2, FEV, ATP1A2, TTR, BCHE, GLP2R, MALL, SCG3, BEX1, H1-2, CES3, VWA5B2, NCKAP5, BTLA, SCN2B, ATP2A3, CD177, SLAMF7, ZSCAN18, CLCA1, TONSL, KLB, MYPOP, ITLN1, CELF6, MT1A, NEO1, CRACD, LIPC, ARL14, COXFA4L3, C7, ARTN, STMN4, CCDC68, ABI3BP, ZFP91, PTGS1, RDH5, B3GNT7, TCL1A, SYCE1L, JAM2, DPT, MEP1A, KRT81, AQP4, NEFM, DACT2, LRRN2, WFDC2, SCARF2, GCSAML, RHOF, NEURL1, P2RY14, MYCN, CCL28, TRABD2B, CCL13, PTH1R, GPSM3, CNGA1, SECTM1, KLK1, ZSCAN10, PCLAF, HTR3C, NEUROG1, NEU4, MAF, PRIMA1, CDHR5, IQCN, LY9, DLGAP3, LIFR, ELFN1, SCUBE2, RADX, HGD, B3GALT1, SPDEF, IGH, PARD6G, SCARA5, TMEM171, KLF16, MCOLN2, BHLHE41, CMBL, H2BC5, RETSAT, GLDN, AKAP19, CEACAM7, ZMAT4, PDE9A, CHRDL1, RAB3B, NAALADL1, IRF4, EFHC2, LONRF2, SOX8, RETNLB, SCN7A, PARP10, NPY, PLCD1, CD163L1, KBTBD12, ASPG, ADH1C, TPSG1, SLC34A3, ABCA6, PCDH11Y, RAB26, DUSP26, HCN4, CDH24, CRHBP, ADAMTSL1, CLDN8, PDE10A, C8G, FHIT, KCNG3, NAV2, ANO7, NRXN1, TINCR, RAB37, GDPD3, HOXD1, PIP5K1C, CFAP65, EVPLL, SLC8A3, PCK1, CCNJL, LDHD, ADAMDEC1, GDPD2, CLN8, TENT5C, CLEC10A, C5orf52, ATOH8, SMARCA2, HSBP1L1, C2orf72, CPB1, MYH15, TRIM63, CD1C, ADCY5, ARMC12, TCF21, NRAP, SLC38A4, LYPD3, KRTAP2-4, RERGL, PADI2, ITPKA, NRSN2, RSPO1, DPP6, ACSM1, SI, DSCAML1, IRX3, SLC30A4, FAM3D, ABCC8, CCN5, CCR2, BMX, MEP1B, ROR1, ACVR1C, SCNN1B, ADORA3, CPA6, GPRIN2, SUGCT, SOX10, MADCAM1, SLC60A1, TLR3, GH2, TOX, PLEKHH2, PIANP, NXPE4, FBXL17, KLK15, MEI1, CASTOR2, RBFOX1, ADHFE1, ZNF775, LHX1, ARHGAP20, RTN3, LHFPL4, TINAG, UCN2, ACVRL1, BAX, MAP2K6, AOC1, PMP2, PHOX2B, TNRC18, TSHR, CA1, RSPH9, PRNP, TMEM35A, MT1G, UGT2B11, FXYD3, TMEM220, ADAM28, AMPD1, SULT1B1, COL4A5, CCBE1, GPM6B, CP, FFAR4, SLC9A2, ANXA8L1, ANGPTL1, SYNPO2, NEDD4L, GGTA1, FMN2, SMIM14, HTR3E, LCE5A, MT1B, PRAC1, GCG, BCL2, INAFM1, MAMDC2, BMP8B, EVX1, AIFM3, STMN2, IL1R2, PTN, CMIP, AHCYL2, GALNT8, SOX17, THEM5, IGLL1, C11orf86, SEMA3D, TP53INP2, CMTM5, GDNF, XKR4, PSORS1C2, SPINK5, UGT2B17, CLDN23, LGALS4, GRIN2D, ABCG2, PLCE1, TMEM61, VIT, CCL8, IRX4, SMR3A, SGK1, KIF5C, DLX3, DAO, SF3A2, SEMA3E, RNF112, CNR1, NPBWR1, HAPLN1, CNTN1, ZCCHC18, NBEA, HHLA2, HSPB9, WSCD1, PGM5, FABP1, LYPD8, FDCSP, CATSPERG, COL6A5, BLK, COX6A2, FSIP1, BTNL8, MS4A12, TMEM37, SLIT2, BMP5, LMF1, RUNDC3B, BAALC, PLCD4, SAP25, CBLN2, HP1BP3, KCNK3, FOXA1, SPIB, CDKN2B, ITM2C, CAMP, CTSG, C19orf73, COX6B2, AVP, SERPINA5, FRMD4A, A1CF, CA12, PCDH20, ABHD3, KMT2C, NAP1L2, TRPM6, FOXE1, SCIN, IGF1, ENPP6, HFM1, C1QTNF12, SLITRK4, FCRL2, APOBR, NUDT10, LRRC19, ERN2, MASP1, KRTAP4-1, TTLL6, ARHGAP44, CYP2E1, ELANE, CPTP, MYOM1, GUCA2B, CILP, PRR5, KRT24, CYB5R3, TEX11, CRYBA2, LGI1, SIGLEC8, UGT2A3, MT2A, DERL3, TFF3, CCDC196, DNASE1L3, CCL23, HNF4A, AQP8, MS4A8, PTCHD1, RNF152, CASKIN1, MYOT, PAQR5, PTGDR2, ATAD3C, MUC4, PCDH19, CA10, IRAG2, GCNT3, ASB2, TMT1A, STOX2, APOH, PDE6A, MUC2, MARCHF3, P2RX1, CXCL12, CA4, KLRB1, ARHGAP33, IL6R, GBA3, TMEM238L, ADAMTS7, SEMA6A, CLMN, ENTREP2, SNCA, HRCT1, VEGFD, UGT1A6, ST6GALNAC1, RFX6, LGR4, FRRS1L, CHP2, PRPH, MZB1, ENDOD1, MT1H, PI16, SYNGR4, FCRLB, KCNMA1, CFH, RMDN2, TUBAL3, HES7, OTOP2, CALB2, PTPRT, RHBDL2, FAM107A, GSTA3, CEACAM1, EPHA4, RGS13, SLC23A1, SMARCC2, PIGZ, PNOC, CD27, SCGB2A1, KCNIP4, SMPDL3A, PLP1, BTNL3, SCRG1, ECRG4, HSD11B2, SLC9A3, CPT2, PIGR, ADGRL3, SCN4B, SPINK2, KIF16B, SLC26A1, CELA3B, OTC, FGFR2, EPB41L4A, EFNA5, CLIC5, KLHL34, GPM6A, GALNT5, CD160, UGT2B15, CAPN13, MXD1, EEF1A1, ST3GAL4, ADGRB3, NLRP7, NPAS3, LCE1D, SEZ6L, HMGCS2, GRIN1, FCGBP, SLC17A4, GALR3, CYP4F2, GPR78, LYVE1, CTSE, MS4A2, CHODL, SCGN, MUC12, ENTPD3, RCSD1, MAL, GFRA2, BMP2, SST, CDH19, DEFB1, USP2, SLITRK3, TMEM100, CADM3, NIBAN2, SLC51A, CDHR2, HPGDS, GNA11, CD36, MT1F, MPPED1, CREB3L3, CCR3, GSG1L, IFITM5, ATP8A2, LDB3, RSPO2, PPARGC1B, P2RY1, ALDOA, NR3C2, ZNF575, CFD, HRK, DES, PARPBP, ST6GALNAC6, MT1M, MOB3B, ELAPOR1, DPF3, NAAA, ADH6, TPO, GNG7, LANCL3, CD209, NXPE2, GPR153, ATN1, TMEM158, NR1H4, LGI4, PDK4, NTRK2, ADTRP, BRINP3, SYN1, GSTA2, LBX1, NTN1, CNTFR, ERLN, GSG1, KLF6, GPR150, SORCS1, SYNPO, IGLL5, CAPN9, SLCO4C1, IL16, GPAT3, CA2, SOX1, ELAVL4, LUZP2, FCRLA, NKX2-8, PCSK1N, KISS1R, FBXO32, NTRK3, CMA1, PYY, SELENBP1, B4GALNT2, PKN2, OGN, TNFRSF13B, CCL14, SOSTDC1, CPNE5, ENTPD8, KLF4, MS4A7, GGT6, NPY1R, SGK2, PARM1, GRIK3, MB, VIP, SHE, CRHR2, PLCG2, SPON1, MYH11, ATP6V0D2, ATOH1, KCNK10, CACNA1I, MEX3D, SCN9A, NEUROD1, SNTG2, PPARGC1A, GPER1, EDN2, HPSE2, PDE4D, CLDN5, CHST5, SH2D6, BCAS1, GREM2, HSD3B1, ADRB2, SCRT2, CHAD, SCG2, HS2ST1, CLEC3B, VSIG4, SVOPL, MLXIPL, HHIP, VSIG2, NEFL, SLITRK6, SLC26A3, SPMIP8, UNC5C, CNIH2, GSTA1, LGALS2, TMEFF2, SPPL2B, SSTR2, C16orf89, MT1X, FRZB, PRR7, CPM, FBXO40, SEMA6D, FABP2, PKNOX2, COG3, MFAP4, FAM135B, FOXB1, ITM2A, SPDYE3, SLCO2A1, GHR, BEST2, HSD3B2, CIDEA, DHRS7C, CNTN4, NPAP1, RIMS4, ALPI, ABCA9, ZNF467, IGSF10, IGK, NDOR1, CWH43, SFRP1, TP53TG3, CD79A, COL4A4, SGSM1, MMP28, DIRAS1, AQP12B, PCOLCE2, ALKAL2, ZNF579, STAB1, ZNF536, IER5, ACADS, CRISPLD2, CKB, ABCB11, CLEC4M, RCAN2, PRR30
Column: pone.0265527.s003.xlsx-UnderExpressed-Supplementary_Table_3_Under-expressed_differentially_expressed_genes_obtained_from_the_validation_dataset_GSE31905

Genes (56): COL1A1, CEMIP, TRIB3, CST2, BGN, KRT23, MSLN, COL1A2, PMEPA1, KLK10, UGT1A4, GABBR1, CEL, CLDN1, CDH3, MMP11, MMP1, CXCL11, LY6G6D, TACSTD2, EFNA3, LGR5, CHI3L1, FKBP10, UBD, ETV4, TESC, CXCL3, ITGBL1, LY6G6F, INHBA, COL10A1, FAP, SLC6A6, MFAP2, GDF15, DPEP1, UGT1A6, ASCL2, CST1, CCL20, CXCL1, SLC7A5, MMP7, CELSR3, SPP1, WNT11, SERPINE1, THBS2, COL11A1, CXCL8, SLCO1B3, SERPINB5, CRIPTO3, MMP3, UGT1A10
Column: pone.0265527.s001.xlsx-OverExpressed-Supplementary_Table_1_Over-expressed_differentially_expressed_genes_obtained_from_the_discovery_dataset_GSE41258
Caption: DEGs, out of which 124 and 57 were down-regulated and up-regulated respectively, were detected (**S1 Table**)  Over-expressed and under-expressed Differentially Expressed Genes obtained from the discovery dataset (GSE41258).(XLSX)  Click here for additional data file

Genes (120): SYNM, HPGD, HSPB8, FGFR2, MT1M, KRT20, MS4A12, PLP1, MT1F, HLA-DQA1, LGALS2, PLAC8, PLCE1, UGT2A3, LMOD1, GPX3, C7, SLC26A3, FAM107A, FHL1, CLDN8, FCGBP, CLCA4, ARL14, PYY, ACTG2, CDH19, CLCA1, SI, DMD, CHP2, KLF4, UGT1A9, CFD, MUC4, GCG, CLU, NXPE4, CXCL12, HSD17B2, CLEC3B, LYVE1, KCNMA1, IGH, CDHR5, EXOSC7, DHRS11, FABP4, PCK1, CA1, DPT, P2RY14, TNXB, MFAP5, DES, LRRC19, UGT1A1, SORBS1, ATP1A2, FABP1, SCNN1B, ADAMTS1, CA12, CHRDL1, MUC5B, HBG2, TCF21, PDE9A, TMT1A, CRIPTO, TSPAN7, MUC2, SLC26A2, SLC4A4, UGT1A5, TPH1, HBG1, ANPEP, MMP28, SOSTDC1, JCHAIN, HBB, ZG16, GCNT3, CEACAM7, UGT2B15, UGT1A3, OGN, GPM6A, MAB21L2, GUCA2A, CA2, CNN1, SUPT20H, GPM6B, VIP, TMEM100, ABCA8, SRPX, UGT1A8, EPB41L3, ADH1C, MYH11, PLN, IL1R2, AKR1B10, MATN2, NR3C2, ADAMDEC1, CWH43, HMGCS2, DHRS9, UGT1A7, HSD11B2, ADH1B, AQP8, NPY1R, BCHE, CA4, UGT2B17
Column: pone.0265527.s001.xlsx-UnderExpressed-Supplementary_Table_1_Under-expressed_differentially_expressed_genes_obtained_from_the_discovery_dataset_GSE41258

Paper: PMC8956198
